Paper: PMC5390007
Source: Rummagene, which extracts columns of genes from supplementary tables. Genes are given as human symbols even where the study used another organism, and not in the table's order.

Column: 401_2016_1663_MOESM4_ESM.xlsx-Sup_Table1-Unnamed_1; 401_2016_1663_MOESM7_ESM.xlsx-TableS4-Unnamed_1
Caption: Supplementary material 4 (XLSX 83 kb)
Genes (195): EIF5A, HADHA, LANCL2, NDRG2, SNAP91, PDHB, EEF2, PPP3CB, OGT, STX1B, DUSP3, PPP3CA, PCBP1, TUBB, MAPK1, YWHAE, CBX3, SEPTIN12, SEPTIN5, ALDOC, HSPA9, STXBP1, CAMK2A, PKM, DPYSL4, MBP, HSPA4L, GNB1, CRMP1, MAP2K1, TPM3, CAPN2, ALDOA, ACTC1, TKT, AMPH, DNM1, ACO2, CAPZA2, PURA, GDI1, SDHA, TUBA1B, NSF, AP2B1, SEPTIN7, DSTN, CCT3, BIN1, GLS, ACAT1, PPM1E, PYGB, RAB3A, AARS1, PFKP, GSTM1, HSPA2, LANCL1, CALM1, PPP2R1A, USO1, USP9X, TUBB2A, ALB, ACSBG1, ALDH1L1, AP2A1, LGSN, PFN2, PPP3R1, HSPH1, ACOT7, COPS4, UBE2V1, PDXK, HSPA12A, HSPA4, DIRAS2, TUBB3, HSP90B1, SYP, VCP, RTN1, PRKACA, VPS35, PIGQ, MDH2, YWHAB, C1QC, HSP90AA1, CAPZB, PRDX5, ATP6V1A, TPM1, ATP5F1A, GAPDH, DCTN1, GNAO1, TXNL1, ACTR1A, NPEPPS, GSTM5, GAP43, YWHAQ, CCT8, TPI1, DCTN2, ITPR1, DBNL, FASN, CNP, TUFM, ACTN1, PPP2CB, HSPD1, UBA52, DYNC1H1, C1QA, TUBB4B, IDH3B, DCTN3, PRDX6, ACTR2, SEPTIN3, CAMKV, HK1, SGTA, PRDX1, EEF1A1, CS, ATP2B2, HOMER3, USP5, YWHAZ, GRB2, HSPA5, YWHAH, AHCYL1, SYN1, RCC2, DPYSL3, UBA1, PDHA1, OTUB1, AP3B2, NCDN, ACTR1B, GLUL, GOT1, ARPC4, DPYSL2, CFL1, CKB, HSPA8, ABCF1, STIP1, LDHB, AP2A2, GPX4, MDH1, YWHAG, SH3GL2, TUBA4A, SYNJ1, ACTG1, CAP1, MAPT, OPA1, GPD2, DHPS, HPRT1, UCHL1, PPIA, GOT2, CLTC, HSPA1A, MAP1A, VPS26B, PFKL, TNR, SNAP25, ATP6V1B2, PRDX2, PLP1, LDHA, OGDH, PFKM, NECAB2, GDA, ATP1A3, PHYHIP, IDH3A, PGK1, CSNK2A1
